Source: Rummagene, which extracts columns of genes from supplementary tables. Genes are given as human symbols even where the study used another organism, and not in the table's order.

Genes (11): ARG1, CD163, CXCL10, FLT3, IL18R1, IL18RAP, IL1R1, IL1R2, S100A12, SERPING1, SLC11A1
Column: biomedicines-10-00284.nxml--Gene_Name
Caption: and others decreased (ARG1, IL18R1, IL18RAP, IL1R1, ILR2, FLT3, SLC11A1, CD163 or S100A12) (see **Table 2**)  Differential gene expression analysis (T0–T1)SERPING1PDCD1LG2 (PD−L2)CXCL10CD274 (PD−L1)FLT3SLC11A1IL1R1IL18RAPCD163IL18R1S100A12IL1R2ARG1

Paper: PMC8869294
